Paper: PMC10081255 (part 3 of 3)
Gene lists read by software from the paper's tables and supplementary files (Rummagene). Names were converted to human gene symbols, whatever the organism studied; row order is not kept.

Column: media-2.xlsx-Table_S2_-_Peaks-Unnamed_82
Caption: as well as an expanded set of 40 paired cell-signaling antibodies (Fig 2A and **Table S1**)
Genes (161): ADAM32 AMH AP3M1 APAF1 ARHGDIG ARPC5 ASCC2 ASRGL1 B3GAT2 BPTF BTBD8 CACNG1 CACNG7 CALM2 CALM3 CAMKV CARD10 CDC42EP3 CDC7 CDK11A CEP250 CEP57 CHCHD6 CHST10 CIRSR CISH CKM CNOT9 CNTD1 CNTNAP1 CREBBP CRTAM CYTH2 CYTIP DAGLB DAO DCTN5 DPM1 EARS2 ELFN2 ESPL1 EXOC8 FBXO46 FCRL2 FCRL3 FGF3 FOXK1 FOXM1 FRMD4A GFOD2 GGT7 GNG3 GNG8 GNPAT GTSE1 H1-0 HAUS2 HFM1 HIGD1B HNRNPR HRK IGFBPL1 INCENP INTS7 IST1 KCNE2 KCNG1 KCNIP2 KIAA0232 KIAA0513 KIF18B KIFC1 LHX2 LRP11 LRRC36 LRRC57 MATCAP1 MCF2L MED30 MFNG MLLT11 MLX MSH2 MTA2 MTCL2 MYL10 NAE1 NAT16 NAV1 NDRG3 NDUFAB1 NEURL1B NOL11 NTRK3 NUMBL OLA1 PAPSS1 PARVB PDE12 PDE6D PHLDA1 PITPNC1 PNRC2 POLR2F PPP3CB PRDM10 PRUNE1 RAB11FIP3 RAB4B RBSN RGL1 RIMS1 RPSA RTN2 RUVBL2 RXRB SACK1E SCGB1A1 SF3A1 SF3A2 SGTA SLA SLX4 SMC1B SNRPA SOX10 SP3 SP9 SPHK2 SPRING1 SRSF10 STAT5B SUMO4 SVOP TBC1D14 TIGD1 TLE6 TM2D3 TMEM143 TMEM240 TMEM87A TRAIP TRIM14 TRMT10B TRMU TTBK2 UBE2G2 UCK2 UNG USP42 VGF VPS39 VPS52 WDR48 XTBD1 ZNF182 ZNF23 ZNF554 ZNF81 ZNRF1 ZWILCH
